Paper: PMC9478317
Source: Rummagene, which extracts columns of genes from supplementary tables. Genes are given as human symbols even where the study used another organism, and not in the table's order.

Column: medi-101-e30304.nxml--Gene
Caption: comparing the clusters. A Venn diagram was used to ascertain the overlapping DEGs, and **1**  The overlapping differential expressing genes with a significant prognostic impact with a univariate Cox regression modelFGFR2ACSL5LAMC2SOX2IGSF11DVL3NCBP2ABCF3SOX21NTSP2RY6SPAST
Genes (12): SOX2, SPAST, ABCF3, DVL3, FGFR2, SOX21, NCBP2, NTS, ACSL5, IGSF11, LAMC2, P2RY6
